Source: Rummagene, which extracts columns of genes from supplementary tables. Genes are given as human symbols even where the study used another organism, and not in the table's order.

Genes (72): AR, CEBPB, CREB1, CREM, CUX1, DACH1, DMRT1, E2F1, E2F4, ELF1, ELK1, ELK3, EOMES, ERG, ESR1, ETS1, FLI1, FOXA1, FOXA2, FOXM1, FOXO1, FOXO3, FOXP1, FOXP3, GABPA, GATA2, GATA4, GFI1B, HIF1A, HNF4A, HSF1, IRF8, KLF1, KLF4, KLF5, MECOM, MEIS1, MITF, MYB, MYC, NANOG, NFE2L2, POU5F1, PPARG, PRDM5, RELA, RUNX1, RUNX2, SALL4, SETDB1, SMAD3, SMAD4, SOX17, SOX2, SOX9, SPI1, SREBF2, SRF, STAT3, STAT5A, TAL1, TBX5, TCF3, TCF7L2, TET1, THAP11, TP53, VDR, WT1, YY1, ZFX, ZNF217
Column: 12864_2021_7538_MOESM3_ESM.docx-0-TF
Caption: The transcription factor enrichment analysis with the ChIP-X Enrichment Analysis **3**  Additional File 3: List of all transcription factor (TF) obtained with ChEA3 transcription factor enrichment analysis tool and significantly overrepresented (FDR ≤ 0.05) in the differentially expressed gene (DEG) list from RNAseq data in liver tissue of 4-d old Holstein calves (n = 6/group) born to cows randomly assigned to receive a basal control (CON) diet from − 28 ± 2 d to parturition [1.47 Mcal/kg dry matter (DM) and 15.3% crude protein (CP)] with no added Met or CON plus ethyl cellulose Met (MET, Mepron®, Evonik Nutrition & Care GmbH, Germany). For each TF, the ranking (Rank), P value, false discovery rate (FDR), the overlapping genes among the DEG list, and the predicted state (i.e. impact and flux value) calculated using the rationale underlying the Dynamic Impact Approach (DIA) analysis are reported

Genes (522): AADAC, AARSD1, ABCB8, ABCC10, ABHD18, ABITRAM, ACADM, ACBD5, ACOX1, ACTN2, ACYP2, ADGRE5, ADI1, AEBP2, AHNAK, AIF1, ALB, ALDH1A1, ALDH3A2, ALDH6A1, ALG12, ALG3, ALG5, AMDHD1, AMDHD2, AMIGO1, ANAPC11, ANGPTL3, ANKRD29, ANKZF1, ANXA4, ANXA5, AP5B1, APOB, APOLD1, APRT, ARHGAP25, ARHGAP42, ARHGEF10, ARHGEF37, ASL, ATCAY, ATOSA, ATOX1, ATP11C, ATP2B1, ATXN7, B4GALNT1, BBOX1, BCL3, BFSP1, BHLHA15, BICC1, BID, BIN1, BIN3, BLOC1S6, BLTP1, BLTP3B, BMPR2, BRD10, BRMS1, BRWD1, BUD13, C1QB, C1QC, CALCRL, CALM3, CAT, CBX8, CCDC22, CCN2, CCNB1, CCNE2, CD14, CD209, CD47, CD48, CDC42BPA, CDC42EP5, CDC50B, CDCA2, CDH2, CDK1, CDK2AP2, CDK5RAP3, CELF4, CERT1, CFAP43, CFP, CFTR, CHCHD1, CHD9, CHID1, CHN2, CHPF, CITED4, CLEC6A, CLIP1, CLN5, CLPP, CMTM4, CNPPD1, CNPY2, CNPY3, COA4, COASY, COBLL1, COPE, COPS9, CORO1A, COX19, CPD, CPT1A, CPTP, CRIM1, CRIP3, CUTC, CXXC1, CYB561D2, CYB5A, CYBA, CYBRD1, CYP2C19, DAD1, DCBLD2, DDHD2, DDIT3, DDX41, DENND4A, DHCR24, DHRS7B, DIPK2A, DLG1, DLG5, DOCK1, DOCK7, DOK2, DPM2, DPP4, EAF2, ECH1, ECT2, EEA1, EEF1D, EFR3A, EIF2B4, EIF2D, EIF4A2, ELAPOR2, EMD, EME2, ENOSF1, ENY2, ETV5, EVC, EXD2, FADS2, FAM184B, FAM3A, FASTKD4, FBXL12, FBXO3, FBXO44, FBXO48, FDX2, FECH, FERMT1, FKBP11, FKBP9, FMO2, FNDC4, FNIP1, FOSL2, FOXJ3, FOXN2, FOXO4, FXR1, G6PC3, GATM, GBA3, GCLM, GEMIN2, GFER, GLRX, GMFG, GMIP, GMPPA, GOLIM4, GOLPH3L, GOT1, GPRC5A, GPRIN1, GPRIN3, GPX1, GRIK5, GSTO1, GTF3C5, GUK1, GYS2, H2AC6, HDHD5, HEATR5A, HECTD1, HLF, HLTF, HM13, HOOK3, HRG, HSD17B11, HSD17B6, HSPA1A, HSPA2, IDE, IER2, IL11RA, IL1RAP, IL33, ILDR2, IMP4, ING1, INO80E, INSIG2, INTS11, IP6K2, IRF2BP2, ISY1, ITCH, JMJD1C, KAT2B, KBTBD11, KCNJ2, KDM7A, KIDINS220, KIF2C, KLB, KLF5, KLF6, KLF9, KLHL13, KLHL26, KNTC1, KRTCAP2, LACC1, LAMTOR2, LAMTOR5, LAPTM5, LATS2, LENG1, LIPH, LMO7, LSP1, LTN1, LUM, MAP2K3, MAP3K15, MAP3K20, MAP7, MAPK12, MAPK6, MARVELD2, MCAT, MCEE, MCTS1, MDM2, MET, METAP1D, MICU3, MMS19, MPV17, MPV17L2, MRM1, MRPL16, MRPL38, MRPL4, MRPL42, MRPS11, MRPS18A, MRPS18B, MSI1, MTMR10, MVB12A, MYC, MYLK4, MYO5C, MYOM1, NABP2, NAGK, NAMPT, NCKAP1, NCLN, NDUFAF3, NEBL, NEDD8, NEIL1, NEIL2, NEK9, NFATC4, NGRN, NME1, NONO, NPM3, NPRL2, NR0B2, NR1D2, NR2C2, NR2C2AP, NR3C1, NT5C, NUBP1, NUBP2, NUDC, NUDT12, OXR1, PAH, PANK3, PBDC1, PBK, PCCA, PCK1, PCMTD1, PDF, PDK1, PES1, PET100, PEX1, PFDN6, PICALM, PIK3CA, PLCB1, PLCD4, PLOD2, PLPP3, PNKP, POLR2G, POLR2I, POLR2J, POLR3H, POP1, PPARA, PPIH, PPP1R37, PPP1R9B, PPP2R3C, PQBP1, PREB, PRKAR2A, PRKD2, PRMT6, PRRG4, PSMB10, PSMB2, PSMB8, PSMD4, PSTPIP1, PTDSS2, PTGER3, PTPN12, PTPN18, PTPN21, PYCARD, PYGL, RABEP2, RAC2, RACGAP1, RAD9A, RAPGEF5, RAPH1, RBM42, REC8, REXO4, RHBDD3, RIDA, RLF, RMDN2, RMND5A, RNF125, RNF138, RNF167, RNLS, ROBO1, ROBO2, ROCK2, RPL28, RPL36AL, RPN1, RPP21, RPS19BP1, RPUSD4, RTL6, RUFY3, SATB1, SBF2, SC5D, SCAND1, SCNN1D, SCP2, SDR42E1, SEC11C, SEC61B, SELENOP, SERINC5, SF3A2, SF3B5, SGCB, SH3BGRL, SH3BP2, SH3PXD2B, SHARPIN, SLC25A30, SLC25A35, SLC31A1, SLC35A3, SLC44A4, SLC49A3, SLC4A4, SLC50A1, SLC51A, SLC9A2, SLCO1A2, SLCO1B3, SLMAP, SLU7, SLX9, SMARCB1, SMC2, SMC4, SMCHD1, SMG8, SMOC2, SNRNP25, SNRPA, SNRPA1, SNRPD1, SNTB1, SNX15, SNX4, SORD, SOX6, SPAG9, SPI1, SQOR, SRP14, SSC4D, STAG2, STBD1, STK11IP, STK16, STK38L, STOM, STX7, STXBP3, STXBP5, SUGP1, SUMF1, SYMPK, TAF10, TARBP2, TCAF1, TEPSIN, TJAP1, TMED9, TMEM11, TMEM258, TNFAIP3, TNKS2, TNS3, TOE1, TOR4A, TP53INP1, TP53RK, TPM1, TRAPPC6A, TRIR, TRMT10B, TRMT112, TRMT61A, TSFM, TSSC4, TTPA, TUT1, TXNDC16, TYMS, TYROBP, TYSND1, UBA52, UBR3, UGT3A2, UNC93B1, UQCR11, USP12, UTRN, VANGL1, VAT1, VAV1, VMA21, VPS18, VSIR, WASHC4, WDR70, WDR83, WDR83OS, WDR91, WEE1, YAP1, YBEY, YIPF1, YWHAG, YWHAZ, ZBTB39, ZBTB44, ZC3H12D, ZC3H3, ZDHHC17, ZFPL1, ZFX, ZGPAT, ZMYND11, ZNF414, ZNF576, ZNF771, ZRANB1
Column: 12864_2021_7538_MOESM2_ESM.docx-0-Gene_symbol
Caption: read alignment and mapping is reported in Additional File 1. Overall, samples had approximately 1**2**  Additional File 2: List of all differentially expressed genes (FDR ≤ 0.10) from RNAseq data in liver tissue of 4-d old Holstein calves (n = 6/group) born to cows randomly assigned to receive a basal control (CON) diet from − 28 ± 2 d to parturition [1.47 Mcal/kg dry matter (DM) and 15.3% crude protein (CP)] with no added Met or CON plus ethyl cellulose Met (MET, Mepron®, Evonik Nutrition & Care GmbH, Germany)

Genes (18): CCNB1, CCNE2, CDK1, CFAP43, ECT2, ELAPOR2, FADS2, GPRIN1, GRIK5, KCNJ2, KIF2C, MSI1, MYOM1, PBK, PRRG4, SCNN1D, SLC9A2, SMG8
Column: 12864_2021_Article_7538.nxml--Gene_Symbol
Caption: of 72 TF significantly-associated (FDR ≤ 0.05) with our DEG at the FDR ≤ 0.**10**  Summary of the top 10-ranked upstream regulators (TF) out of the 72 identified using the ChEA3 tool and significantly associated (FDR cutoff ≤0.05) with our differentially expressed gene (DEG) list obtained in RNAseq data from liver tissue of 4-d old Holstein calves (n = 6/group) born to cows randomly assigned to receive a basal control (CON) diet from − 28 ± 2 d to parturition [1.47 Mcal/kg dry matter (DM) and 15.3% crude protein (CP)] with no added Met or CON plus ethyl cellulose Met (MET, Mepron®, Evonik Nutrition & Care GmbH, Germany)MYCE2F1CREB1PPARGKLF1SPI1ZFXCEBPBHNF4AFOXO1

Genes (10): CEBPB, CREB1, E2F1, FOXO1, HNF4A, KLF1, MYC, PPARG, SPI1, ZFX
Column: 12864_2021_Article_7538.nxml--TF

Genes (23): AHCY, BHMT, BHMT2, CBS, CDO1, CEPT1, CHDH, CHKA, CHKB, CSAD, CTH, DNMT1, DNMT3A, GCLC, GPX1, GSR, GSS, MAT1A, MTR, PCYT1A, PCYT1B, PEMT, SARDH
Column: 12864_2021_7538_MOESM7_ESM.docx-0-Gene
Caption: quantitative PCR (qPCR) performed was SYBER Green based (Quanta Biosciences, Beverly, MA), using a **7**  Additional File 7:. Extended information about quantitative real-time PCR. Accession number, gene symbol, and forward and reverse primer sequences of genes analyzed in calf liver

Paper: PMC8053294
